Paper: PMC5907910
Gene lists read by software from the paper's tables and supplementary files (Rummagene). Names were converted to human gene symbols, whatever the organism studied; row order is not kept.

Column: pr.117.014944.nxml--Name
Caption: as significantly associated with reduced survivability using the criteria described in the previous paragraph (**Table 2**)  Gene list and descriptions from DAVID bioinformatics database (https://david.ncifcrf.gov)BOCCLEC4GP1ELOVL6EREGESR2FDCSPFURINFUT8-AS1GZMBIRX3LITAFNDEL1NKX3-1PODNL1PTPRNQSOX1SEMA4FTHVEGFCC20orf166AS1
Genes (17): VEGFC, PODNL1, EREG, QSOX1, GZMB, IRX3, ELOVL6, ESR2, TH, LITAF, FDCSP, PTPRN, FURIN, SEMA4F, NDEL1, BOC, NKX3-1
